Gene lists read by software from the paper's tables and supplementary files (Rummagene). Names were converted to human gene symbols, whatever the organism studied; row order is not kept.

Genes (6): PRB3, MSH5, C6orf47, GPANK1, BAG6, CLIC1
Column: plants-12-03655.nxml--Accession_No
Caption: Kakadhan, Laldhan, Tzumma, Lisem, and Mapok Temeseng, which were selected for further detailed evaluation (**Table 1**)  Shortlisted rice genotypes’ names, collection places from Nagaland state of India, and genotypic typesG1G2G3G4G5G6G7G8

Paper: PMC10610436
